Paper: PMC10175786 (part 3 of 3)
Source: Rummagene, which extracts columns of genes from supplementary tables. Genes are given as human symbols even where the study used another organism, and not in the table's order.

Column: Table4.XLSX-Sheet_1-Only_GSE63514
Caption: Click here for additional data file
Genes (613): ZSCAN2, SYNJ1, ARHGAP11A, RARG, C12orf75, TCP11L2, MCM8, ELAVL2, ALMS1, FOXF2, MACIR, PRR15L, C5, TOP3A, CAPS, LOX, NCEH1, MICAL2, UGT2B17, CEP128, BRIX1, NEU1, SLFN13, EVI2B, WDR5B, F3, PYHIN1, MPZL3, GPATCH3, RBM12B, C1QC, RBM20, MZT1, FCER1G, RHOD, SAMD5, KLHL35, CPAP, C3orf52, LY96, ZNF283, CAND2, ZBED8, ZNF281, CD274, MORC4, MAP7D2, NEURL1B, SLC7A2, FNDC4, C3AR1, SLC25A33, TMEM116, LRRCC1, SYNM, TMEM120A, IL17RD, RMI2, ZNF519, EAF2, ALPP, LRR1, FAM13C, CCSAP, ALG10, FBXO45, XAF1, RAB20, HIVEP3, GOLIM4, PADI1, SP6, SENP1, ARL6IP6, WIZ, ORC5, FBXO2, SANBR, RNF144A, CCDC77, U2SURP, TRAPPC10, CHTF18, CYP27B1, HGD, PIP5K1C, SMIM29, DMKN, ANPEP, C21orf58, IL17RB, NDC1, GNL3L, CKLF, SOX2, MROH2A, CLSPN, C18orf54, CDK4, RECQL, DDIAS, ERO1B, PRSS27, ZSCAN26, HAT1, STRA6, ITGB3BP, ADAMTSL4, LAYN, SDR9C7, KCNS3, GK3, ATP11C, ZNF304, LETM1, PRIMA1, CDK15, MIS18A, ZFAT, SLC7A7, ZNF836, DYRK3, FA2H, MYBL1, TMEM140, MAGI1, C22orf39, SCRN2, BRCA2, WDR90, TMEM39A, SGO2, BRICD5, TXNDC16, CPA6, MYOM2, GCHFR, CTPS1, ZYG11A, STK3, SHROOM3, ZNF667, LRRC8B, FMNL3, BORA, RHPN2, RTTN, HAUS6, PRTFDC1, PLIN3, TNFSF13B, CENPH, HAUS1, SASS6, H2BC12L, PTCRA, VSIG2, BCL2L15, CHI3L1, INPP5F, GJB1, XRCC4, BAD, PEX11G, CYSRT1, SLC25A40, MTF2, PABPC1L, RCSD1, STAG1, BAIAP2, PCBP4, CEP19, GRAMD2A, GPC2, CREG2, ZNF264, MASTL, RHEBL1, MPP3, FAM24B, SLC33A2, PELI2, TEX30, FPR3, ERI1, CFAP70, TMEM38B, FAM234B, PRRG2, MND1, PRIM2, SLC5A3, CAPN5, BAX, FCHSD2, CASTOR1, GEN1, KIF20B, KNL1, LHX2, CCDC9B, TMEM229B, CPM, RAET1E, CEP78, FAM216A, IGSF6, MSH6, ACTR3C, SSX2IP, PIK3CG, GAS2L3, EID3, TRIB1, C5orf34, DCBLD2, OBSCN, NUP205, LCP2, ZSWIM1, NOTUM, TCP11L1, FMO1, CHN2, B3GALT5, CBX5, CYP4F2, ASB12, BIN2, DARS2, PLEKHF1, CABLES1, LY86, TBC1D30, FANK1, CECR2, GAREM2, ZNF597, CSPG5, DEPDC1B, MMEL1, FAM111B, TDRD9, CITED4, SPINK7, PEAR1, SBSN, USP49, ZNF180, MCOLN2, FANCC, PLAUR, RALGAPA2, ZG16B, IRAK1BP1, NRIP3, BLTP3A, SLC39A5, RNASEH2B, RNF168, MMD, MESP2, MERTK, COX17, HUNK, UBXN7, ING1, ABCC4, PKD1L2, GPR171, TFR2, SFI1, KATNAL1, SLC22A17, SLC35F2, ARSG, MIS18BP1, ZNF26, GTPBP8, SFMBT1, DCK, SLC35G1, ZCWPW1, PLA2G4F, SPOUT1, TSLP, BCO2, COQ10A, AKAP19, SPNS2, ADRB1, RBMXL1, HBB, NRTN, ALG6, DBR1, CXCR4, SLC46A2, INA, CCDC88B, ZFR2, ABTB2, GSTA1, MRAS, NAIP, TNFAIP6, SPATA13, PSRC1, CIP2A, TAF3, NUP37, SUV39H2, PPP1R16A, RNPEPL1, TAF5, C6orf132, TMED5, HINT3, PAPSS2, THAP10, DDX20, CCDC15, EEIG2, CCDC138, FLVCR1, CIMAP2, UGT2B28, NLRC3, RTKN2, TDRKH, ZNF320, PACC1, ZNF844, SLC52A3, SUZ12, SYTL2, HAPLN3, CCDC124, PDS5B, LOC100507221, SET, PLXNA3, SUSD2, IFIT3, SFMBT2, MAP4K1, NRM, CSF3, DIPK1A, TIPE1, IRF2BP1, CRYM, KLB, ZNF148, DERL3, STAT4, NR4A2, CTHRC1, STARD4, ALCAM, PLEKHG4, IRF5, SAMD11, SCML1, BIN1, FBXL16, LDHC, CTDSPL2, FIGNL1, KBTBD12, ADIG, VAMP1, ZIC2, ERVMER34-1, HFE, B3GNT8, TBC1D31, GPLD1, EFCAB11, PIK3AP1, RBMX2, PRPH, PAG1, OLFM1, CCDC88A, ABL2, BARD1, PNLIPRP3, TPR, PARP14, RAD51C, ZNF367, ZNF684, FST, SH3BGRL2, TMEM132C, ATP2C1, LDAF1, RASIP1, USP1, RIPPLY3, ICOS, DDX60, PRAC1, CROCC, TMEM71, CFAP69, TAF1A, CDCA7, MMGT1, HSPA13, STOM, RADX, EEF2KMT, VMP1, CMSS1, HSPA6, WNK3, MS4A4A, IL7R, REEP6, ABCF3, PTP4A3, OSBPL11, CCDC14, ETV5, PTPRCAP, DRC3, TWIST2, PBX3, TRAPPC6A, MANEAL, ASAP1, BRCA1, TBC1D15, MS4A7, SLC30A7, MAB21L3, ST8SIA5, PARP2, CARMIL1, UNC5CL, MUC6, PXYLP1, IGDCC3, CTTNBP2, TFAM, SAMSN1, PRELID2, NPAT, PIP, CMPK2, PIGK, HSPBAP1, SENP5, MDC1, THAP8, OAS3, GNG2, FHIP1A, SH2D1A, CABLES2, SLFN11, IL17C, ZNF662, MCPH1, MPST, ZGRF1, NIPAL4, RPGRIP1L, FANCB, HYLS1, ING3, GJB2, MTFR2, MSL2, B3GLCT, TCOF1, CENPO, GEMIN2, SHANK2, COL4A6, SNRNP48, ANKRD36, BAZ1B, BORCS6, C17orf75, FAM3D, DDX11, ANP32E, AMN1, LGR6, HTR4, DNM1, SDK2, CTLA4, HSD3B7, PPFIA3, GGTLC1, FYB2, ESCO2, DTX3L, C9orf40, ZBTB8A, PHETA2, MYB, ARSK, SHOC1, B3GNT7, BCL7A, ITK, PDSS1, CLCN6, NUDT18, NDE1, LYAR, TMPRSS13, CFAP44, GGT6, SMC6, CD163, A2ML1, RNF212, POGK, HPS3, S100PBP, MELTF, RPTN, C3orf70, SLC22A14, HOXD11, PLSCR4, BICDL2, CD14, INSIG1, LYNX1, PIGX, CEP85, PSIP1, TMEM184A, MRPL42, HERC5, SLC38A6, ASB2, CASP8AP2, FCMR, SIX2, HOXB8, HOXD10, NUDCD1, DEK, BMP8B, NEXMIF, ZMAT1, CHP2, CENPL, CEP162, NOVA2, PCGF6, SPINK6, SLC25A19, EEPD1, TMEM44, NEDD1, TLCD4, CHML, ZDHHC23, GPAT2, UGT8, GDAP2, EMILIN3, NFATC1, MAP3K10, POP1, WDR76, SLF1, STRIP2, NSL1, MYO5C, NXPH4, CUEDC1, ZNF318, SMOX, ZNF677, DDO, SUV39H1, IL18BP, CHEK2, RIT1, GSDMB, BCL2L11, USP5, SELL, CCDC34, ST6GAL2, LMCD1, TTLL7, SMIM5, MYZAP, OAS2, FAM184A, MYBBP1A, TCF19, GPR180, DCLRE1B, RSPH1, IQGAP3, CPNE8, B3GNT5, ZNF365, THSD7B, ZNF541

Column: Table4.XLSX-Sheet_1-Only_Ferrotosis_genes
Caption: Click here for additional data file
Genes (304): AKR1C2, CS, TGFB1, CCT4, RPL26, PROM2, CFTR, ATF4, PLIN4, PGD, HRAS, HNRNPL, CFL1, RNF113A, DRD5, PCBP1, UBC, NFE2L2, CCT3, AIFM2, FSCN1, TRIM28, TGFBR1, SIRT3, FH, VDAC1, EGLN2, LPCAT3, BAP1, STEAP3, AKR1C3, PLIN2, MIOX, MAFG, SRSF8, PTEN, ERH, RGS4, PDIA4, PANX1, VDAC2, RPSA, SCD, CAV1, CD82, FASN, SLC39A8, TUBE1, PML, POR, RPL8, TP53, EIF2S1, FBXW7, KLHL24, ANO6, KRAS, ALDOA, NOS2, ATP5MC3, HDDC3, NFS1, FTL, SLC2A3, ACSL5, EPAS1, SLC2A8, SOCS1, EWSR1, ATP6V1G2, ACSL6, PCBP3, YWHAE, RPLP2, PIR, ATP5F1B, SQLE, EMC2, CISD1, SAT2, RPL7, RPL13A, NACA, CTSB, RPL5, SESN2, NCOA4, YAP1, MIF, GCH1, CNTNAP4, SMC3, BMAL1, NNMT, FAM120A, HSD17B11, TFAP2A, TTBK2, RACK1, GOT1, ACSL3, CHMP5, CDKN1A, MT3, MAP1LC3C, PRKAA1, VAPA, DUT, H2AC1, PHKG2, MAP1LC3B, RPL15, MYH9, SNRPA, PRNP, ABRAXAS2, HNRNPD, TUBB4A, CHAC1, HMGN1, TLR4, PDIA3, XRCC6, PTGS2, ZFP69B, RIPK1, ACSL4, EGLN1, EIF2AK4, CCT8, GSS, MAP1LC3B2, NGB, RPL38, AHCY, BRD4, RUFY3, RPS3A, RPA2, PFN2, YWHAB, RBM10, G3BP1, ELAVL1, RELA, MT1G, SNRPD1, SREBF1, MAPK14, KHDRBS1, TBC1D5, DECR1, SNU13, UCHL1, CAPG, ATG5, MAPK1, PRDX6, ACSF2, RUVBL1, GCLC, SLC25A31, ZNF419, DLD, ATM, CNBP, ATP5F1A, KEAP1, DRD4, ARRDC3, NOX4, MAP4, FTMT, HADHA, LRPPRC, SLC40A1, RPL10, HSF1, GLS2, CEBPG, CYB5R1, ITGB8, TEX264, IREB2, GNB3, VDAC3, LURAP1L, GPX2, STAT3, CBS, PRKAA2, SETD1B, SLC3A2, CP, DLST, RPL30, ASNS, H2AC21, YTHDF3, RTL1, AKR1C1, ISCU, TMBIM4, HIC1, SNRPF, SLC2A12, NOX3, MDM2, VAPB, HNRNPA1, HSBP1, SQSTM1, UBA1, PARK7, YWHAZ, ACACA, ABCC1, PEBP1, CCT6A, RPS4X, ALOX5, YY1AP1, HIF1A, HSPA5, KSR2, ACVR1B, MAP3K5, PRDX1, RPLP0, TXNIP, OTUB1, RPL34, PTBP1, MDM4, LDHB, TNF, ABCB6, RPS13, USP44, BECN1, GSK3B, PCBP2, FDFT1, TUBA4B, MYH10, ALOX15, EIF4A1, KBTBD3, DHX9, PRDX2, HSP90B1, ABCB10, RPS7, GPX4, ATG7, YWHAG, HSPA9, SLC2A14, ACO1, SLC7A11, SELENOS, HNRNPA3, CARS1, HERPUD1, NAP1L1, PDIA6, ZEB1, IFNG, SNRPC, MTDH, SLC1A5, ACTC1, WTAP, MYL6B, DPYSL2, XRCC5, NOX5, AGPAT3, HBA1, SLC1A4, RPL36A, GUCY1A1, CCL5, RB1, EGFR, YBX1, GPI, WBP11, SNRPD2, TNFAIP3, BANF1, NOX1, ITGA6, NRAS, ACTBL2, OXSR1, G6PD, ATG16L1, XBP1, MAP1LC3A, RUFY1, SSBP1, HMGB1, IDH1

Column: Table4.XLSX-Sheet_1-GSE9750_AND_GSE7410_NOT_GSE63514_NOT_Ferrotosis_genes
Caption: Click here for additional data file
Genes (256): COL8A1, MAPK8IP1, NPAS1, ADAM20, PTGDS, TUFT1, PGM5, KPNA2, LMO3, KRT19, PAMR1, ACSS3, MXD1, PRKAR2B, IL11, KCNN3, OGN, SLC4A2, ARHGAP6, ISOC1, HPGDS, HIGD1A, CDH13, NEFM, CKMT2, CPQ, SLC31A2, DKK4, SERPINF1, P2RX7, CDH22, STK32B, PLEKHA5, SATB2, ASIC2, ADAM8, FAM149B1, ZFPM2, SAMD9, MMP1, NR3C2, ABCA6, DCN, F10, GJA1, AGTR1, CCL18, GDF15, TSPYL1, CDH3, PCP4, GDAP1L1, TACSTD2, SPRR3, CTSZ, ZXDC, ECM2, FOXF1, NT5E, PIK3R1, NR0B1, PTPRC, HSPB7, COL21A1, HLF, FRZB, NBEA, TNFRSF12A, MEOX2, GRK1, ADAMTS5, ID4, MFAP4, COTL1, CDH19, GRIA2, EDNRA, RUNDC3B, GRIN2A, SULT1E1, MAGEH1, GPRASP1, TRDMT1, DSC3, DUSP7, ZNF257, ATP1A2, KCNB2, KRT8, LHFPL6, COL14A1, CDK5R1, ZNF711, SDC1, MYH1, RPS6KA6, CCN5, FGF13, DCLK1, CXCL12, FBLN1, TRHDE, COX7A1, RASGRP1, ABI3BP, ITGA8, GPM6A, CCL23, DGKB, OLFML1, LIPF, PTGIS, RYR3, SRPX, ROR1, DIPK2B, SH3BP5, GSTM3, UGT2A3, ASPA, UNC93A, SPART, CXCL13, ISG15, THSD7A, PHLDA2, IDO1, RIT2, ITIH5, FGF9, ADRA2A, KRT7, PTPRN2, SHC3, CD34, TST, ALDH1A1, HMGB3, POFUT1, PLN, FXYD1, CYP3A43, SOX17, ZNF214, CPED1, PDGFRB, FHL1, SFRP1, AQP1, EYA1, NRG2, LAD1, TSPYL5, ZNF586, UST, CTNNA2, TGFBR3, PID1, OLFML3, AVPR1A, KRT4, SCUBE2, SERPINB5, PDK4, BST2, PDE2A, ARC, PLK1, MYRIP, HMGB2, CDX4, SSPN, ERCC2, KRT18, UBL3, CA3, ITGBL1, WARS1, FCGBP, SCGB1D1, AOC3, RPE65, CILP, APOL1, HSPB2, TPM3, SCN7A, SLITRK5, SNX19, PRL, GIPC2, RGS11, PDE1A, ZNF135, KRT1, SFRP4, KCNMA1, RARRES1, CYP2C9, DES, JAM2, MAP2, CHRNA9, FGF7, PCDHGA3, SLIT3, TTI1, FAM107A, ARMCX1, ZEB2, GFRA2, EMCN, SLIT2, CLEC1A, BCHE, GAL3ST4, DACH1, VSTM4, GNG11, TPD52L1, CTSK, MYL3, SPARCL1, DPT, EPHA3, H2BC13, RGN, TMEM132A, GLDC, ZNF516, EPHB6, SELENOP, SCGB1D2, PDZRN4, DST, RAPGEF4, ITGA3, P2RY14, NAP1L3, RASL12, GRIP2, KCTD17, IGF1, PDZK1IP1, TCEAL2, RCAN2, MAGOHB, FGFR2, EMP1, AGO4, XYLT1, OSR2, SPRY2, DKK3, EDN2, MUC5B

Column: Table4.XLSX-Sheet_1-GSE9750_AND_GSE63514_NOT_GSE7410_NOT_Ferrotosis_genes
Caption: Click here for additional data file
Genes (197): DNMT1, DEPTOR, KLK8, BUB1B, GINS1, HPGD, MALL, NEMP1, MGLL, DIRAS2, RFC3, SHCBP1, CDC25B, PIK3R3, PTK6, PLK4, RFWD3, IVL, RSRC1, SP4, DNA2, SPINK2, PDGFD, CDKN2C, PENK, KIF14, CNGA1, RDH16, ASF1B, UBE2C, MRE11, DOK4, FANCG, ITPR2, ADA2, HPRT1, CDCA3, GSTA4, EPHA1, SERPINB1, WNT2B, BEX4, TTC39A, LRRC20, P2RY2, GYS2, NUDT1, MAB21L4, EIF2AK2, SLC5A1, SMPD2, TTC22, CD177, CEACAM7, GCNT3, AKR1B1, SMC1A, UPP1, NAP1L2, SMC2, CRISP2, MICB, DUSP2, ACOT9, MDK, PRSS2, GUSB, SCNN1G, CDA, CDK2, UPK1A, CDC25A, CCDC69, CRYL1, ARHGAP4, VAT1, TOPBP1, TLR3, SLC16A1, PSCA, PAQR4, APOD, SLC24A3, COL17A1, SLPI, IL1R2, CXCR2, RPL39L, NASP, CENPI, TNNT1, EPB41L3, DSCC1, NCAPD3, ZNF426, ERCC6L, TMEM106C, FOXRED2, CDC25C, ZNF134, WNT4, GPX3, POLE, HOXC6, ZBED2, RYR1, KRT2, TACC3, FMO2, EPHX2, GPR19, TOM1, TGM5, ZNF415, IL36RN, CELSR3, TPSAB1, MPHOSPH9, AURKB, E2F8, FBXO5, CYP2J2, SLC52A1, ZNF91, TP53I3, CYP2B6, KLK11, MAOB, IL18, NDRG4, TGM3, ZCCHC24, SULT2B1, CCNA2, SLC35G2, NUP62CL, HJURP, SLC15A3, HYAL1, MYL5, CD207, EREG, SOSTDC1, TM7SF2, OTUB2, LDOC1, CST6, CYP3A5, CDC20, OR2F1, MKI67, STIL, SCNN1B, ZWINT, HLTF, CERS4, CWH43, MAML3, PHYHIP, DNM3, EGR1, POLA1, MYBL2, TRIM16, SLC27A6, DHRS9, CCNE2, RGS20, CRABP2, FUT3, SEL1L3, EGR2, TPSB2, TRIP13, BBOX1, MEST, SPDL1, SLC37A1, SYNGR3, CCND1, PPL, TMPRSS11E, CCNF, KRT32, RIBC2, SCCPDH, GPR183, RPA3, TBX3, BRIP1, CMKLR2, MARCKSL1, KLK13, ORC6, IPO9, PLAG1, TMEM97

Column: Table4.XLSX-Sheet_1-GSE9750_AND_Ferrotosis_genes_NOT_GSE7410_NOT_GSE63514
Caption: Click here for additional data file
Genes (33): HMOX1, SLC11A2, FTH1, ACSL1, JUN, HNF4A, NQO1, CD44, HSPB1, MYC, MUC16, ITIH3, KIAA1614, WWTR1, ANXA1, MUC1, SIAH2, LAMP2, DUOX2, DUSP1, LONP1, HMGCR, MAPK3, ALOXE3, BNIP3, TSC22D3, FADS2, SLC39A14, DNAJB6, ZFP36, ALB, ALOX12B, TUBA1A

Column: Table4.XLSX-Sheet_1-GSE7410_AND_GSE63514_NOT_GSE9750_NOT_Ferrotosis_genes
Caption: Click here for additional data file
Genes (137): SLC15A1, KLHL3, UPK1B, CHEK1, UHRF1, RSAD2, HMMR, CKAP2, IGFBP6, GZMB, NUP107, SLC34A2, SPICE1, PXDN, LCE3D, TLR2, C1QB, FOXA1, CXCL10, SFTA2, LIN9, LRP8, BCL2L12, PSMB2, ANLN, PKMYT1, CDCA5, MMP9, GADD45G, CD86, POLQ, POLE2, CEP152, CENPW, HAUS8, NSD2, GABRQ, S100P, CYTIP, WDHD1, ELF4, FANCE, PRKDC, CNTLN, CXCL9, RRM1, CLDN1, CENPU, CENPQ, TROAP, PCSK9, LAMP3, TPRG1, INSYN1, SLAMF8, ZNF473, CLU, MYO3A, GBP5, ZNF165, UCP2, SPC25, PLA2G7, GBP1, PHF19, PSMB9, PARP9, MRPL47, BLM, IRX2, CENPK, ADAMDEC1, DNAJC9, KLHDC7B, H1-2, ACTL6A, CHAF1A, SACK1D, NFE2L3, SLC25A42, VRK1, ETV7, NEFH, CDCA2, CLEC2B, OASL, UBE2T, TRIM59, RDH12, ATP6V1C2, NCF2, EML6, NUF2, ANKRD35, HENMT1, CFAP251, ISG20, E2F7, MEI1, PIMREG, GNB4, GGH, CXCL11, MGAT3, MRGPRF, DSN1, MX1, RBL1, EPPK1, LY6K, PIF1, GK, SLC16A9, DRC9, CCDC150, MX2, IFI44, MSH2, KNSTRN, TMPRSS11B, ZNF439, EPSTI1, CYP4F22, DEPDC1, SORBS2, PCOLCE2, ATOH8, RAB3IP, PTPRB, FILIP1L, CALHM6, HS6ST2, H2BC9, E2F2, E2F1, LYLDT1, BID

Column: Table4.XLSX-Sheet_1-GSE7410_AND_Ferrotosis_genes_NOT_GSE9750_NOT_GSE63514
Caption: Click here for additional data file
Genes (29): PCK2, TRIB3, HNRNPM, PLXNA4, LTF, GCLM, TIGAR, CASP8, CYBB, CCT5, GSTP1, VEGFA, NOLC1, PGK1, PSAT1, SLC2A1, VIM, IDH2, GABPB1, CBX3, SAT1, HP, STYK1, HILPDA, TFRC, NF2, ALYREF, G0S2, CKB

Column: Table4.XLSX-Sheet_1-GSE9750_AND_GSE7410_AND_GSE63514_NOT_Ferrotosis_genes
Caption: Click here for additional data file
Genes (158): PLSCR1, FEN1, MAL, NEK2, BUB1, MCM10, SLC9A1, BTC, RAD54L, NUP62, CDC6, MMP12, CLIC3, CKS1B, DBF4, KIF18B, APOBEC3B, PTTG1, CDCA8, CXCL1, IFI6, ECT2, NDN, CFD, NCAPH, CDC45, SYCP2, KIF18A, EXO1, SLURP1, SPINK5, THSD4, EDN3, DHFR, PLOD2, SNX10, PCNA, ZSCAN18, IGFBP5, KIF15, AR, CXCL8, PPP1R3C, MCM7, RAD51AP1, ESR1, FIRRM, BIRC5, CDT1, PBK, UBE2S, DKK2, KLK6, CAVIN2, USP18, IFI44L, RGS1, FUT6, RAI2, NUSAP1, TTK, INHBA, CRISP3, FOXM1, SMC4, FBXL7, MOCOS, SPP1, MCM6, TK1, FANCA, NDC80, MCM4, NCAPG2, KIF2C, RFC4, MELK, ATP13A3, TPX2, CENPN, KIF4A, TIMELESS, MAD2L1, GREB1, LRRC17, ACP3, HOXD13, OIP5, ASPM, CENPF, CDKN3, DTL, LIG1, NCAPG, GINS2, CEP55, CHAF1B, SPON1, CKS2, KIF11, FOXD1, KNTC1, CRCT1, DLGAP5, MCM3, RMI1, ENTREP1, SPAG5, CDK1, MASP1, PRIM1, NETO2, KIFC1, ATAD2, PCLAF, CCNE1, PGR, RNASEH2A, CCNB2, CENPE, RAD51, KLK12, MCM5, NDP, ACOX2, TYMS, MTHFD1, HOPX, CXCL14, MLF1, TMPO, CDC7, GMPS, CRNN, ENDOU, MCM2, AIM2, KIF23, SLC20A1, CCNB1, EZH2, GULP1, RECQL4, HSPB8, PDZRN3, DONSON, GMNN, MTHFD2, PDLIM2, FANCI, RACGAP1, KIF20A, LMNB1, TIPIN, APOC1, ZWILCH, NUP155, TOP2A

Column: Table4.XLSX-Sheet_1-GSE9750_AND_GSE63514_AND_Ferrotosis_genes_NOT_GSE7410
Caption: Click here for additional data file
Genes (8): TXNRD1, DPP4, DUOX1, AURKA, CA9, ENO2, ALOX15B, ATF3

Column: Table4.XLSX-Sheet_1-GSE9750_AND_GSE7410_AND_GSE63514_AND_Ferrotosis_genes
Caption: Click here for additional data file
Genes (8): HELLS, CDKN2A, ALOX12, STMN1, CRYAB, PRC1, RRM2, TF

Column: Table3.XLSX-Sheet1-Table_S3_qRT-PCR_primers_for_mRNA_or_miRNA_expression_analysis
Caption: Click here for additional data file
Genes (5): DUOX1, GAPDH, TSC22D3, HELLS, JUN
